Paper: PMC7341360
Source: Rummagene, which extracts columns of genes from supplementary tables. Genes are given as human symbols even where the study used another organism, and not in the table's order.

Column: mmc1.docx-1-Table_S2_Significant_CNV_regions_identified_by_Illumina_Omni1-Quad_microarray_in_the_BrS_patients_presenting_with_SCA_cohort_1_discovery_phase_4
Genes (85): ABCC11, ASPHD1, C4BPA, C7orf33, CCDC102B, CCSER1, CD55, CLIP2, CNTNAP2, CNTNAP4, CRPPA, DCBLD2, DDT, DDTL, DOC2A, DPP10, DPP6, EIF4H, ETFA, EXOC2, FIMP1, FXN, GALNT17, GPAM, GSTM1, GSTM2, GSTM3, GSTM4, GSTM5, GSTT1, GSTT2, GSTT2B, GSTT4, HFE, HIRIP3, HLA-DPA1, HLA-DPB1, HLA-DRB1, HLA-DRB5, HMGXB4, HSF2BP, INO80E, ISL2, KCTD13, LAT2, LCE3B, LCE3C, LHFPL6, LIMK1, LOC391322, LONP2, LTBP1, NXN, OR4C11, OR4C6, OR4P4, OR4S2, PADI4, PCCB, PDLIM3, RFC2, RTN4RL1, SCAP, SCAPER, SCN3A, SCNN1G, SEZ6L2, SIAH1, SLCO1A2, ST3GAL6, STK31, SYT10, TAFA4, TAOK2, TECTB, TJP2, TLCD3B, TMEM219, TMEM266, TMX3, TNKS2, TSBP1, USP31, ZFP64, ZNF57
